Paper: PMC10047668
Gene lists read by software from the paper's tables and supplementary files (Rummagene). Names were converted to human gene symbols, whatever the organism studied; row order is not kept.

Column: diagnostics-13-01069.nxml--Parameter
Genes (19): IL17A IL13 CCL5 CCL2 IL1RN CCL11 VEGFA IL7 CRP IL4 IL2 PF4 CXCL10 IL5 IL6 ITGA2B IL9 IL15 IL10
